Paper: PMC11800616
Source: Rummagene, which extracts columns of genes from supplementary tables. Genes are given as human symbols even where the study used another organism, and not in the table's order.

Column: 13100_2024_339_MOESM1_ESM.xlsx-T10_DDA_Interactome_ORF2p_vs_mo-Gene_names
Genes (552): USP42 RPL7 RPLP0 CAD YARS2 PABPC4 PPIG SNRPN SERPINH1 NOP10 NOL6 MRTO4 SNRNP200 HSPA1B XRCC6 GADD45GIP1 NCBP3 PHB2 SAFB RPL7A MRPS5 ZNF791 MSH3 HSPB1 HNRNPF SNRPE FASN RBM12B TRO RPL8 PFKP PTCD1 RBMX TYSND1 PLEC RPS3A WDR43 SHFL DYNLL2 DHX9 NKAP TUBB4B RPL17 SPECC1 RPS24 CTSC DNMT3B NHP2 ETV6 SRSF10 SNRPD1 KIF23 NIFK MRPL1 ALPL RPS13 LARP1 AGO1 ZNF326 CCDC9 SNU13 UTP18 ERLIN2 SUGP2 SLC25A3 NONO FBL AZGP1 H2AC20 CTHRC1 RPL26 RBBP4 LGALS7 HNRNPK TUBB2A LMNA NRIP3 TPI1 CLK2 ZC3H11A VDAC2 MTERF3 YTHDF2 CIT IK LDHB SARNP CLTA MRPL47 SRSF4 MRPL43 HEATR1 PRPF19 MRPL4 TUBA1C MRPS17 CSTA C17orf75 KDM1A GRSF1 CPVL MRPS22 RP9 CRNKL1 FLNA SNRPG RBM25 ZNF813 ALYREF NCBP2 BUD31 JUP RCC1L DSP KRT18 DLST C3 C1orf35 STRAP L1TD1 DNMT3A MTREX CHERP FXR1 DND1 TUFM MAK16 RPL19 HNRNPUL2 DDB1 PAXBP1 TRIM71 SRSF5 RPL5 SSBP1 HNRNPD EIF4A3 MRPL17 APOBEC3F PPIE RPL38 FASTKD2 SNW1 TRUB2 MRPS10 UBQLN1 LDHA CBX3 NOP16 RPS25 DDX41 MRPS9 ALDH7A1 FABP5 LIN28A SRRM1 CIRSR SRSF6 PNISR TARDBP XAB2 HNRNPA3 SERPINB3 CASC3 H2BC14 RPS20 RPS15 ZNF761 HSD17B4 ZNF320 RNF216 HNRNPH2 DNAJA3 SUN1 HSPA5 HSPA8 SF3A1 SERPINB12 KRR1 MTAP RPL10 DDX3X SUPV3L1 NOP58 RPS23 ALPP ZNF212 ACTN1 SLC25A6 SAP18 H2AC6 DDX39B ANKRD17 ERLIN1 PRDX1 KAZN MRPL51 SPATA7 SEPSECS RPS9 ESRP1 SF1 H2BC17 KHSRP RPL29 MRPS6 RPLP2 PRDX3 ATAD3A HNRNPU SF3B6 CLU SLC2A1 MRPL11 TRIM6 FAM91A1 MDH2 RPS16 ACOX1 PTCD3 RBM22 DHX30 SRRM2 KPLCE MLF2 DDX39A VTN ENY2 GORAB WDR12 DDX17 RPL27A SNRPA ZCCHC17 RCOR2 PPHLN1 SRSF7 SFPQ ADNP PHGDH RACGAP1 MRPS16 UTP15 LUC7L2 DNAJA1 NT5DC2 ACTG1 MFAP1 DNAJB6 IGF2BP1 STOM U2AF1 CCDC12 SMU1 ATP6V0A1 THRAP3 RPL18 RPL30 RPL34 RPL35A CAMK2D RRP15 BCAS2 RPF2 YBX1 SQSTM1 DCD MRPL28 ZMYM3 CHD4 ARF1 PRDX4 AIFM1 RBM8A RPS5 CAPZA1 HNRNPL RCN2 CWC15 ZNF106 TRIM21 PUF60 SNRPD3 POLDIP2 CLTC RPL11 KHDRBS1 CAMK2G RPL15 TRA2B YTHDC1 MAGED1 RPL14 AKAP8 RPS18 MRPS25 MRPL9 PHB1 ENO1 PDIA6 ISY1 IGF2BP2 HSDL2 SNRPD2 CHTOP AKNA DSG1 HSP90AB1 CSNK2A1 WDR11 RALY RPL32 RPS11 MGST1 ARGLU1 PPP1R12A RPS19 AKAP8L PRPF40A MRPL23 RPS10 KPRP HERC2 WDR75 SNRPA1 SRSF3 APOBEC3G RBMXL1 PCMT1 TNRC6C ZFP62 MRPL49 MRPL45 PRDX2 TIAL1 FYTTD1 HNRNPH3 HNRNPAB SAFB2 GJA1 CDC5L NIP7 SNRPB2 HSPD1 ERAL1 PFN1 AGO2 ILF3 FAU RPS12 ALPG DYNLL1 HDAC2 EIF6 ALDOA DBT CWC22 ATP5F1B CTSD SF3B4 HNRNPA2B1 RBPMS2 RPS3 MRPL21 OLFML3 RPS15A PNP ARL6IP4 DDX5 RPS17 ATP5F1A KIF14 ZCCHC3 SYF2 TKT MAGOH PTBP1 TIMM50 MRPL24 MRPL44 CDC40 GTF2I SH3BP4 RPL6 MRPL12 AGO3 RPS14 UTF1 EFTUD2 RPS2 RPS4X NPM1 PELP1 SRSF2 RBM14 NOP56 MRPL38 ERH PPIH RPS27A VRTN SF3A2 H3-7 ZC3H14 CA4 MRPL41 EEF1A1 SNRNP40 ELAVL1 PABPC1 LIN28B RPL37A NOL11 HSPA9 SBSN UQCC5 MRPS28 SON CLPX RPL13A AQR ATP5F1C RNPS1 MATR3 KIAA1217 H3C15 RPS27 S100A9 HNRNPUL1 IDH1 DAP3 LMNB2 RPS6 MRPS34 ARF6 VDAC1 EBNA1BP2 TXN HNRNPA1 MRPS7 RPL27 PRPF8 CASP14 BRIX1 RPS29 RPL12 IGLL5 RCOR3 LMNB1 HNRNPH1 GDF3 RPL13 DHX15 MRPS31 RPL24 TRIM28 DLAT SF3B3 RPL3 UTP4 RPS8 UPF1 ARG1 NCBP1 GAPDH RBPMS SF3B1 MRPS2 HBB PNN RNH1 MRPS26 IGL SNRNP70 ACTA1 LONP2 RRP9 RPL21 LTF PPIL1 SLC25A5 MSH2 EPPK1 GIPC1 MRPL15 TRA2A SF3A3 RPL23 RPL4 GPATCH8 NOP2 H2BC9 H4C1 SRSF1 DKC1 DSC1 ACIN1 ATAD3B ACOT8 RB1CC1 STOML2 SRSF9 TFIP11 PRKDC HDAC1 UBQLN4 DHX35 MRPS23 LYZ YBX3 PWP2 XRN2 WDR36 NAP1L1 SNRPF PLRG1 RPL10A NF1 PPP1CB MRPS27 HNRNPC PCBP2 AGPS TUBB RPL28 HNRNPM HNRNPA0 C1QBP MRPL37 ADAR MRPL39 PCBP1 BCLAF1 H2AX IGF2BP3 PIPOX S100A8 MRPL13 ALDH18A1 RPL18A MOV10 PPIA MRPL3 H2AZ2 RBM39 MRPL19 PUM3 ILF2 MRS2 MRPS35 EEF2 S100A7

Column: 13100_2024_339_MOESM1_ESM.xlsx-T11_DIA_Interactome_shRNA_vs_sc-Gene_names
Genes (1153): CIT YTHDF2 IDH1 SART1 SUGP2 HSD17B12 NCBP3 GRSF1 HSD17B4 VDAC2 C17orf75 PYCR2 LUZP1 LACTB2 EFTUD2 DAPK3 VIM MTHFD1 DNTTIP2 MRPL39 RPL27 RPL34 DHX9 HNRNPC CBX3 NCBP1 ATP6AP1 STRAP GNL2 MAGED2 MKI67 ALAS1 PABPN1 MSI2 RBM12B EIF4A3 DDX24 DCAF7 GPATCH8 ZNF700 NCBP2 ECH1 YTHDF1 MYO1B ZC3H11A BOP1 CLIP1 MRPL1 CACNA2D2 MRPL38 RBPJ HSP90AB1 RPLP0 RRP15 APOBEC3G KIF23 ACOT8 SMC3 HERC2 MRPS31 NOL10 SAMHD1 DARS1 DNAH17 SAP18 YRDC CAD RBM15 RPL12 AZGP1 NOL9 NLE1 PNP PTCD3 DSP SLU7 RRP12 EIF5A CASC3 USP14 ZNF281 RPS27 PXDN RPL14 CAT PSMC3 COXFA4 GNB1 MRTO4 EIF3C TYSND1 TXNDC5 GANAB TIMM23 MRPL22 SERPINB3 YWHAG FBL BCAT1 PNO1 STOX2 EBNA1BP2 RHOT2 VCP DSC2 CTSC PDCD11 FASTKD2 PARS2 PGM1 NUFIP2 PLPP1 ACTN4 SPEN ACOT7 ATP6V0D1 PRKRA HSPA6 RBM6 CCT8 ACOXL PSMD14 SRSF1 ENO1 TRIM71 RUVBL2 CDSN HADHA PRPF4 PSMD1 KARS1 CBX1 CPNE1 TCP1 ZFP62 PHIP WDR46 MRPS30 DDX10 ACAD11 YTHDC1 SUPT16H NMT1 PDIA4 MYL6B WDR1 GAR1 ERAL1 H2AC4 IGF2BP3 KHSRP CLK2 PREB ATP6V0C POLR2A SACK1F RPL4 RPL38 MRPS11 MRPS2 SURF6 FUCA1 GNA13 YBX3 CACNA2D1 MYO1C DCAF13 ZNF397 NEURL4 MRPL19 FKBP4 FLII MTAP ATP1A1 SMAP2 SNRNP40 MIS18A ODF2 RPF1 GSTK1 CDC40 COQ8A SF3A1 GPI MRPL16 FBXW11 MCM2 TOP1 ENY2 EHHADH MRS2 AIFM1 LARS1 SLTM HSPA2 CCT3 DHCR7 PRPF19 SEC63 FASTKD4 TSLIG3A CSNK2A1 ZNF268 PRDX3 IMP4 ZCCHC10 MOV10 RTCB TRMT10C EIF2S3 CCT4 ATP1B3 DSTN EZR ARMCX1 NSUN2 NOP58 NOP2 KRT17 ARRB1 NAT10 LIN28A LPCAT1 CSNK1D SRSF10 BCLAF1 RPL7L1 WDR3 IMMT HNRNPAB PTBP2 KRT16 STAT3 RPS27A MRPS9 UBQLN1 ALPI EEF1G HNRNPH3 MRPL3 RBM22 MATR3 ABCE1 CD55 ABCD3 RPS19 KRR1 GPRC5B PSMA6 RPL3 TRAF4 CLU MRPL24 RPL10A PABPC1L FTSJ3 PIAS3 MYH9 ANKRD17 PPP2R1A CEP120 ELAVL1 TUBGCP2 SPTBN1 SRSF7 TECR AAAS PDIA3 TXN ATP6V0A1 PMVK IDE CDK5RAP1 POU5F1 PLEKHA5 POLDIP2 KRT5 TIA1 FAR2 ARF6 RPL7A LYN BUB3 DHX16 GOT2 WDR74 ABCF1 RRP1 EIF6 CAMK2D MT-CO2 TRIOBP HNRNPK PURB PPP2CB FCF1 PNPLA8 MRPL2 MIS18BP1 MRPS22 WDR83 HSP90B1 UGGT1 VPS13A RALY ATP6V1B2 MTFR1L CFAP20 PRSS3 CTSD CDC42 RPL32 WDR75 MCM4 MDH1 GTF3C1 ATP6V0A4 ZNF845 TAMM41 YBX2 PCM1 GART KAZN GTPBP4 RPL28 STAU2 SRSF6 YTHDC2 FLOT1 PSMB6 CPSF1 HPDL HNRNPUL2 AGO2 NOC2L PUM1 EXOSC4 RNPS1 PRPF6 LMNB1 SNW1 CTNND1 CEBPZ SUPV3L1 CGNL1 NKAP HLA-C H2AC11 PMM1 RPL36A MRPS23 ATPAF2 FAF2 KRT19 MYH10 EDC4 ATP6V1A DNM2 KIDINS220 RBM8A DDX47 NSUN4 U2AF2 FASTK POLR2H MBD1 CSNK1A1 ZNF212 NRIP3 CAND1 ZNF208 TOP2B ACOX3 POLR2B TJP3 VDAC3 TRAP1 AHCY ARL6IP4 RBFOX2 LYST TRMT112 HSPB1 POLR3C IARS1 TUBG1 RAB7A HSD17B10 RAN UQCC5 GPD1L SLC16A1 PSMB5 GFOD2 DDX39B CSE1L RPL11 EIF3B JUP SLC16A10 ACBD3 DDX18 SNU13 COL26A1 ALDH3A2 CARM1 DHCR24 CCDC61 DPYSL3 HDAC2 SNX4 CIRSR DDX39A HNRNPM KRT18 SRRM2 ACSL4 CPVL MSH6 EPRS1 POLRMT TBL3 CEP55 ARG1 RANGAP1 KIF14 CEP78 MRPL41 MRPL44 SNRPA1 FLNA RANBP2 SF3B3 RPLP1 SEPSECS MKRN1 CLDN6 DDX50 PGAM5 RPL37A DNAJB6 PNN THOC2 EIF3L PACSIN3 EIF2A DNMT3A MRPL20 TARS2 PRSS1 PLS3 RCOR2 RPN1 PSMA5 HBB G6PD ZMYM3 PTGR3 CACYBP CLK1 HNRNPF HDAC1 PPIG DNM1L TRIM23 SPECC1L BCAS2 WDR5 GSR SRRM1 DSG1 ATIC SEC13 TENT4B KDM1A RBM25 KIFBP CYSRT1 ACOX2 CWC22 SYNCRIP UPF1 TASOR2 ERLIN2 SCD TRUB2 STOML2 RPS8 AGK PJA1 RPL13A MRPL13 MRPL23 USP42 MACROH2A1 PA2G4 NDUFS2 PLEC SCRIB RPL7 ABT1 HSPA5 UTP6 PSMB2 KIF20A ECI2 CAPN1 DHX15 ADAR ISY1 HRNR ABCG2 KRT78 ACLY AP1M1 MDH2 H3-3A SRSF4 RPLP2 USP7 CLIC1 DPM1 TKT ACOT4 RBM28 IMPA1 ETF1 RAB5C SYF2 EIF3A CYB5R3 MLF2 XRCC5 RPL36 TUBB2B CFL1 ERLIN1 RAB35 UTP18 H3C15 NOP53 IK RAE1 RNH1 STK38L UTP14A PGD ZNF14 SRSF9 FAM91A1 ATP6V0A2 SLC25A6 OLFML3 NONO XAB2 MCM6 IQGAP3 KRI1 LOC102724023 AASS RPS11 VDAC1 GET3 RACGAP1 RIOX1 CWC15 RPS9 IMPDH2 SEPTIN9 EIF2S1 MTCH2 DNMT3L THY1 KRT14 PRMT1 RPS13 PIGK SND1 NHP2 BRIX1 YBX1 LMNB2 FLVCR1 RPS15 LARP4 SNRPD2 LDHA CCDC9 SCFD1 SERPINB12 USP5 PCNT GSTP1 RPL6 NFE2L1 PPP1R12C TRIM59 ANXA6 ZC3H3 PAFAH2 NOL6 CAMK2B TJP1 NOC4L H2BC12 GADD45GIP1 NUDT12 RBM4 LSR AQR H2AC21 GPRC5A CA4 UBA1 ZNF765 SMARCA5 SACK1H TNRC6A EIF3D CLPX TUBB4A ACTA2 RALB ACO2 ARCN1 CSTF1 HUWE1 SHFL CEP250 MRPS17 CD59 ALYREF GNAI2 RPL9 SRM PRR32 MCM7 PRPF3 RAB1A WDR43 RPL21 SPATA7 BUD31 TUBA1C SF3A2 UTP15 KATNAL2 MACF1 RIC1 RRP9 NUP155 ACOX1 OGDH ILF3 DDX31 MFAP1 RRS1 ATP6AP2 RO60 RPL35 ALPL CEP135 RPS18 TFB2M ZNF761 NXF2 KIF17 PRPF40A EPHB2 EXOSC3 ACTR2 SLC25A13 SSR3 NIPSNAP3A NME1 RBBP7 MRPL15 WDR36 NINL NVL KRT7 AP1B1 KRT13 YWHAQ L1TD1 RPS14 KRT74 PRPF8 SUN1 NRAS PPIL1 PUM3 TRA2B NDUFA9 PELP1 HSPA1A FBLL1 CPNE3 TIMM44 NF1 SRSF3 NACC1 RPL35A DDX41 ZFR H1-5 GDI2 LGALS3BP PFN1 PCNA RCC1L PPIL4 SNX2 CPSF6 PGAM1 H4C1 DYNLL1 DHX36 SPECC1 NUAK2 SLC2A3 HNRNPL NOL11 SENP3 DDX6 RPSA PSMB4 SLC25A20 AGPS CORO1C SAFB ANAPC5 CALR HMGCL ACIN1 WDR12 BST2 RBMX RCC2 MTERF3 SLC9A1 HNRNPH1 CYFIP1 BSG GARS1 PWP2 PRPS2 H3-7 TULP3 LARS2 ZNF91 PCBP2 CAPZA2 DHX30 AP1M2 DDHD1 MLEC DHX35 IQSEC2 PPIE ZNF791 CLTC PHB2 RPS26 PKM SEPTIN2 ADRM1 MAK16 BYSL PEX5 ISG20L2 PRDX5 ALDH2 APMAP RPL23A PRP4K MYADM PRDX4 FLG2 SDCBP NOP16 PLRG1 MRPS27 ABCD1 PTCD1 PTBP3 YARS2 PYGB NUP160 DAP3 DICER1 SHMT2 UTP3 GPRC5C SNRNP200 CGN PPHLN1 G3BP1 ATXN2L MRPL17 ARPC2 SCP2 RPS20 PPP1CA PAXBP1 NT5DC2 RPL18 PRKDC MND1 KIF2C AKAP17A LARP1 RPL8 FLOT2 IGF2BP1 SEPTIN7 LMNA MRPS5 ANKHD1 PSAT1 SMPDL3B DDX28 PRPF38A MRPL37 DPY19L4 SLC2A1 GPATCH1 MRPS35 KRT1 MRPS34 ATP6V0D2 NUP88 RPL22 OIP5 ZNF525 PGK1 HNRNPA1 H1-4 CCS ZCCHC17 SEC23B HEATR1 PRDX6 NOP56 RPF2 ETFA TLN1 CEP63 CEP95 PHB1 SF3B4 GTF3C2 AKNA NOMO3 DDX56 MRPL9 ELAC2 MYO1F SFPQ RSL1D1 HIGD1A ARGLU1 NIFK NOL7 ACTR1A ZNF532 ISYNA1 SON ARL1 VMA21 GNB2 CEP89 OAT PARN HNRNPA2B1 TRIM28 GJA1 ERH TRA2A LONP2 YWHAZ LDHB ZNF197 ZNF106 PSPC1 RCOR1 TRIM27 RPS12 PHGDH ACTG1 KRT8 SAFB2 CALML5 NUDT19 HAX1 AGL PRODH ZC3H14 SF3B2 EIF2B3 TOP2A ZNF611 RPL15 GLDC DYNC1H1 FASN RPS5 MRPS16 AP2A1 H2BC26 RPS25 RAB6A KIF20B RBBP6 KRT6B ESF1 NGDN YTHDF3 SARS2 PDIA6 RPL5 ZNF469 LAS1L NUP93 RPS17 DDX3Y RCL1 MGST3 NUP107 UTP4 NUMA1 ALPG RBM39 CDC5L LBR HARS1 PAICS ALPP PHRF1 RPS28 NUP98 RPL19 PES1 UQCRC2 MAL2 FADS2 RBM47 UACA NUP214 FLNB GNAI3 FXR2 LRPPRC SNRPB TJP2 TBC1D2B TRIM21 PPAT NIPSNAP1 RPL10 MROH2B PABPC1 DDX21 RPS10 DNMT3B VWA8 DDX54 PECR RBMX2 CACTIN MSN ATAD3B SNRNP70 RHEB GCN1 EPB41L5 BMS1 DDX27 AATF POLR2C KRT10 MRPS25 RPS6 ZCCHC8 RPS24 MELTF SH3BP4 KYAT3 PHYH GNPAT PFAS HSPA4 RAB10 RPS23 MRPL4 MRPL11 MCM5 RPS15A TRO ACTBL2 RRP8 GIPC1 ALDH7A1 CEP128 DKC1 F11R CAMK2G SARNP EPPK1 PSMB1 PIPOX OSBPL8 VTN FN1 MARS1 LRRC59 CTNNA1 UBAP2L SF3B1 PRPSAP2 LUC7L3 SNRPA CTNNB1 FLNC CRNKL1 CBX5 BAG2 MRPL45 LIN28B WRNIP1 ZNF512 HNRNPDL NUP37 TSPYL2 ALDH1B1 UBQLN4 PRDM14 RPL18A DHRS4 NDUFS7 SLC34A2 H2AZ1 RAB43 GDF3 RPL31 ANXA2 PIK3C2A STOM ZC3HAV1 AARS1 THRAP3 CCDC120 TFRC UTP11 EIF4A1 LMTK2 HSDL2 EPCAM CD81 DECR2 NRK FAR1 MRPL28 P4HB RRAS2 UTF1 HK1 P4HA1 TFIP11 SF3A3 CHTOP ACOT9 CHERP SNRPD1 DLST ARPC4 PARP1 DDOST ACAA1 CSDE1 DSG2 SNRPE RPN2 GNL3 ARPC1A CNTRL KRT9 SMU1 ACTN1 FXR1 SLC4A2 ATAD3A AMACR BLMH PSMA7 FDXR HNRNPH2 PODXL TARDBP PLK1 KRT2 C1QBP PURA CUL4A PSMD2 PSMD11 PRSS8 NTPCR SNX27 MTHFD2 RARS1 ATP6V1C1 CHD1 DSC1 PKP2 EVC2 UBAP2 TAF15 YES1 DDX52 COPA INCENP MAT2B U2AF1 HACL1 RBMXL1 PPP1R12A AP2B1 CCDC77 TRIM39 C1orf35 WDR11 ISOC1 ZNF483 MPHOSPH10 MRPS7 TRIM6 NSA2 KPNA2 DND1 PKP3 NIP7 NCOA5 RP9 RBM14 RPL30 TMED10 RPS3 SRP72 RPS16 SNRPD3 NARS2 MRPL21
